Gene lists read by software from the paper's tables and supplementary files (Rummagene). Names were converted to human gene symbols, whatever the organism studied; row order is not kept.

Genes (2175): A2ML1, ABCA10, ABCA12, ABCA13, ABCA5, ABCA6, ABCA9, ABCB9, ABCC11, ABCC3, ABCG1, ABI3, ABLIM2, ABLIM3, ABO, ACADL, ACAT2, ACE2, ACKR1, ACP3, ACP5, ACP6, ACSL4, ACSL5, ACSM1, ACSM3, ACTG2, ACVR1C, ADAM12, ADAM19, ADAM8, ADAMDEC1, ADAMTS14, ADAMTS15, ADAMTS2, ADAMTS3, ADAMTS4, ADAMTS8, ADAP2, ADARB2, ADCY5, ADGRE1, ADGRE2, ADGRE3, ADGRF1, ADGRF4, ADGRG3, ADGRG5, ADGRL2, ADGRL3, ADH1B, ADM, ADORA1, ADORA2B, ADORA3, ADPRH, ADRA2B, ADRB2, ADSS1, AEN, AFF2, AGMAT, AGR2, AHCYL2, AIF1, AIM2, AIMP1, AIRE, AJAP1, AK4, AK7, AKAP19, AKAP6, AKR1C2, ALDH1L1, ALDH3B1, ALDH3B2, ALDH6A1, ALOX15B, ALOX5, ALOX5AP, ALPK2, ALPL, ALPP, AMH, AMN, AMPD3, AMT, AMZ1, ANAPC4, ANG, ANGPT1, ANGPTL4, ANGPTL6, ANK3, ANKFN1, ANKH, ANKRD20A1, ANKRD22, ANKRD35, ANKRD55, ANO1, ANO10, ANO2, ANPEP, ANXA13, ANXA3, ANXA6, ANXA8L1, ANXA9, AOAH, AOC1, AOC3, AOX1, AP1S3, APBB1IP, APLN, APOA1, APOBEC3A, APOBR, APOC1, APOD, APOE, APOL3, APOL4, APOL6, AQP3, AQP9, AREG, ARHGAP22, ARHGAP24, ARHGAP25, ARHGAP30, ARHGAP31, ARHGAP45, ARHGAP9, ARHGDIB, ARID5B, ARL11, ARMC12, ARRB2, ARSB, ARSF, ARSG, ARSI, ARSL, ART3, ARTN, ASGR1, ASGR2, ASIC1, ASPHD2, ASPNAT, ASRGL1, ASS1, ATF3, ATF5, ATF7IP2, ATG16L1, ATG9B, ATP12A, ATP13A4, ATP1A2, ATP1B1, ATP2A1, ATP2A3, ATP2B2, ATP2B3, ATP6V0A4, ATP6V0E2, ATP6V1B2, ATP6V1C2, ATP6V1G1, ATP6V1G2, ATP6V1H, ATP8A1, ATP8B4, ATRNL1, B2M, B3GAT1, B3GNT8, B4GALNT4, B4GALT4, B4GALT6, BAG5, BAIAP2, BANK1, BARD1, BARX2, BATF, BATF2, BATF3, BBOF1, BCAN, BCKDHB, BCL11B, BCL2A1, BCL2L10, BCL2L14, BDH1, BDKRB1, BEND6, BID, BIN2, BIRC3, BMAL2, BMP6, BMP7, BMPER, BMPR1B, BNC2, BNIPL, BPIFA2, BPIFB1, BRINP1, BST2, BTAF1, BTK, BTNL8, BTNL9, C11orf96, C16orf54, C19orf38, C1QA, C1QB, C1QC, C1QL3, C1QTNF1, C1QTNF6, C1QTNF8, C1orf116, C1orf162, C2, C2CD4A, C2CD4B, C2CD4D, C2orf72, C3, C3AR1, C3orf80, C4BPA, C4BPB, C5AR1, C5AR2, C5orf46, C6orf15, C7orf57, C8B, CA3, CA4, CABYR, CACNA1D, CACNA2D3, CALB2, CALCR, CALHM6, CAMK1G, CAMK2B, CAMP, CAPG, CAPN13, CAPN6, CAPS, CARD16, CASP1, CASP5, CASS4, CATSPER1, CATSPERB, CBLC, CBLN4, CBR3, CCDC110, CCDC146, CCDC148, CCDC180, CCDC183, CCDC198, CCDC3, CCDC68, CCDC71L, CCDC80, CCDC85C, CCIN, CCL13, CCL17, CCL18, CCL19, CCL2, CCL20, CCL21, CCL22, CCL23, CCL24, CCL3, CCL3L1, CCL3L3, CCL4, CCL4L1, CCL4L2, CCL7, CCL8, CCN1, CCN4, CCN5, CCR1, CCR2, CCR3, CCR4, CCR5, CCR7, CCRL2, CD109, CD14, CD163, CD177, CD180, CD1A, CD1C, CD1D, CD1E, CD2, CD209, CD22, CD226, CD244, CD274, CD28, CD300A, CD300C, CD300E, CD300LB, CD300LF, CD33, CD37, CD38, CD3D, CD3G, CD4, CD40, CD40LG, CD48, CD5, CD53, CD59, CD6, CD69, CD72, CD74, CD79A, CD80, CD82, CD83, CD84, CD86, CD8B, CDA, CDC14A, CDC14B, CDC25A, CDH13, CDH16, CDH3, CDKN3, CDON, CDS1, CDYL2, CEACAM3, CEACAM4, CEACAM5, CEACAM6, CEACAM7, CEBPA, CEBPB, CEL, CEMIP, CEMP1, CEND1, CEP70, CERKL, CES1, CES3, CES4A, CFAP44, CFB, CFC1, CFC1B, CFH, CFP, CGA, CH25H, CHI3L1, CHI3L2, CHIA, CHIT1, CHRNA6, CHST11, CHST13, CHST15, CHST2, CHST4, CIITA, CIMAP1B, CITED4, CKAP2L, CKB, CKMT2, CLC, CLCA4, CLCN5, CLDN10, CLDN22, CLDN24, CLEC10A, CLEC12A, CLEC4A, CLEC4D, CLEC4E, CLEC5A, CLEC6A, CLEC7A, CLIC3, CLIC6, CLMP, CLNK, CLSPN, CLU, CMKLR1, CMPK2, CMTM2, CMYA5, CNGA1, CNKSR3, CNN1, CNR1, CNST, CNTN3, CNTN5, CNTNAP3B, COA8, COBL, COL13A1, COL16A1, COL1A2, COL22A1, COL23A1, COL24A1, COL25A1, COL5A1, COL6A3, COL6A6, COL8A1, COL8A2, COL9A2, COLEC11, COLEC12, COMP, CORIN, CORO1A, COTL1, COXFA4L3, CP, CPA3, CPB2, CPNE7, CPT1A, CPVL, CPXM2, CR1, CRACR2B, CRCT1, CREB3L1, CRIP1, CRISP2, CRISP3, CRISPLD1, CRLF1, CRNN, CRP, CRYBB1, CRYBG2, CRYGN, CSF1, CSF1R, CSF2RA, CSF2RB, CSF3, CSF3R, CSRP2, CST1, CST11, CST4, CST6, CSTA, CTAG2, CTH, CTHRC1, CTNNA2, CTSB, CTSC, CTSD, CTSE, CTSK, CTSL, CTSS, CTSV, CTSZ, CWH43, CX3CL1, CX3CR1, CXCL1, CXCL10, CXCL11, CXCL12, CXCL14, CXCL16, CXCL2, CXCL3, CXCL5, CXCL6, CXCL8, CXCL9, CXCR1, CXCR2, CXCR4, CXCR6, CYB561D2, CYB5A, CYB5R2, CYBA, CYBB, CYP11A1, CYP24A1, CYP26A1, CYP27A1, CYP27B1, CYP2C18, CYP2C9, CYP2J2, CYP2S1, CYP3A5, CYS1, CYSLTR1, CYSLTR2, CYTH4, CYTIP, DAB1, DAPP1, DBP, DCAF12L2, DCDC2B, DCN, DCPS, DCST2, DCSTAMP, DCT, DDIT4, DDX60L, DEF6, DEFB1, DEFB104A, DEFB104B, DEFB4A, DEGS2, DENND1C, DENND2C, DEPDC7, DEPP1, DES, DGAT2, DGKB, DGKD, DGKG, DGKI, DHRS11, DHRS3, DHRS7, DHRS9, DIO3, DIPK1A, DIPK1C, DKK2, DLEU7, DLG2, DLX5, DLX6, DMBT1, DMD, DMRTA1, DMXL2, DNAH17, DNAH3, DNAI7, DNAJC5B, DNAJC6, DNER, DOCK10, DOCK11, DOCK2, DOCK4, DOCK8, DOK2, DOK3, DOK5, DPEP2, DPP4, DPY19L2, DPYD, DRAM1, DRD4, DRP2, DSE, DUOX1, DUOX2, DUOXA1, DUOXA2, DUSP23, DUSP5, DYNC1I1, EBI3, ECHDC2, ECHS1, ECI2, ECM1, EDN1, EDN2, EDN3, EDNRB, EEF1A2, EFCAB12, EFEMP1, EGFL8, EGR1, EGR2, EGR3, EHD1, EHD3, EHF, ELF3, ELFN2, ELL2, ELMO1, ELOVL3, ELP3, EMB, EMILIN3, EML5, EMP3, ENG, ENO2, ENPP3, ENTPD2, ENTPD3, ENTPD8, EPB41L4B, EPHA3, EPHA7, EPHB2, EPHB3, EPN3, EPS8L3, EPSTI1, EPYC, ERBB4, EREG, ERLN, ERN1, ERVMER34-1, ESCO2, ESPN, ESR2, ETFRF1, ETV1, ETV7, EVA1A, EVI2A, EVI2B, EYA1, F13A1, F2, F2R, F2RL3, FABP3, FABP4, FADS2, FAM107A, FAM110C, FAM111B, FAM124B, FAM135B, FAM13A, FAM13C, FAM169A, FAM177A1, FAM177B, FAM180A, FAM20C, FAM217A, FAM221A, FAM47E-STBD1, FAM78A, FAT2, FBLN2, FBLN5, FBP1, FBXO16, FBXO32, FCAR, FCER1G, FCER2, FCGR1A, FCGR2A, FCGR2B, FCGR2C, FCGR3A, FCGR3B, FCHO1, FCMR, FCN1, FCN3, FCRLB, FERMT3, FETUB, FFAR2, FFAR3, FGA, FGB, FGD2, FGD3, FGF12, FGF13, FGF7, FGFBP1, FGL2, FGR, FHAD1, FHIP1A, FHL2, FHOD3, FIBCD1, FILIP1L, FKBP5, FLRT3, FLT1, FMN1, FMN2, FMNL1, FMO2, FMO5, FNDC1, FNDC5, FOLR1, FOLR3, FOS, FOSB, FOSL1, FOXC1, FOXM1, FPR1, FPR2, FPR3, FRAS1, FRAT2, FREM2, FRK, FRZB, FSBP, FSD1L, FTCD, FTL, FUT3, FUT6, FXYD4, FXYD5, FYB1, FYB2, FZD9, G0S2, GAB3, GABRA2, GABRA3, GABRQ, GAD1, GADD45A, GAL, GALNT15, GALNT5, GALNT9, GALP, GAP43, GAPT, GAS1, GAS2, GAST, GATA2, GATA6, GBGT1, GBP1, GBP2, GBP4, GBP5, GCNT4, GCOM1, GDF10, GDPD3, GEM, GFOD1, GFRA1, GFRA2, GGT1, GGT5, GGT6, GGTA1, GGTLC2, GGTLC3, GIMAP1, GIMAP4, GIMAP5, GIMAP6, GIMAP7, GIMAP8, GIPC2, GJA1, GJB2, GJB6, GK, GLDC, GLIPR1, GLIS3, GLT1D1, GLUL, GLYATL3, GLYCTK, GMFG, GMNC, GMPR, GNA15, GNAL, GNAO1, GNG11, GNG2, GNG4, GOLGA6L10, GOLGA6L9, GOLGA8J, GPBAR1, GPIHBP1, GPM6B, GPNMB, GPR132, GPR137B, GPR137C, GPR141, GPR15LG, GPR176, GPR183, GPR34, GPR37, GPR65, GPR68, GPR82, GPR84, GPRC5A, GPRIN1, GPSM3, GPT, GPT2, GPX2, GPX3, GRAP2, GREB1L, GREM1, GREM2, GRHL2, GRIA2, GRIK1, GRIK3, GRIK5, GRIN3A, GSDMC, GSE1, GSG1L, HABP2, HAMP, HAPLN1, HAS2, HAS3, HAVCR1, HAVCR2, HBA1, HBA2, HBB, HBEGF, HCAR2, HCAR3, HCK, HCLS1, HCST, HERC5, HERC6, HERPUD1, HES5, HEY1, HEY2, HGD, HIF3A, HIVEP3, HK3, HLA-B, HLA-C, HLA-DMB, HLA-DOA, HLA-DOB, HLA-DPA1, HLA-DPB1, HLA-DQA1, HLA-DQA2, HLA-DQB1, HLA-DQB2, HLA-DRA, HLA-DRB1, HLA-DRB5, HLA-F, HLX, HMCN2, HMGA2, HMOX1, HOMER2, HOXB3, HOXB4, HP, HPCAL4, HPGD, HPSE2, HR, HRC, HRH2, HS3ST1, HS3ST2, HS3ST3A1, HS6ST3, HSD11B1, HSD11B2, HSD17B2, HSPA4L, HSPA6, HTR1B, HTR2B, HTRA3, HTRA4, HYPK, ICAM1, ICAM5, ICOS, IDH1, IDO1, IDO2, IDS, IER3, IER5, IFI27, IFI30, IFI35, IFI44, IFI44L, IFI6, IFIT1, IFIT2, IFIT3, IFITM1, IFITM3, IGF1, IGF2, IGFBP3, IGFBP6, IGSF11, IGSF6, IGSF9, IKZF1, IKZF2, IL10, IL10RA, IL12RB1, IL18, IL18BP, IL18RAP, IL19, IL1A, IL1B, IL1R2, IL1RAP, IL1RN, IL20RA, IL21R, IL27RA, IL2RA, IL2RG, IL32, IL33R, IL36A, IL36RN, IL3RA, IL4I1, IL4R, IL6, IL6R, IL7R, IMPA2, INA, INAVA, INHBA, INHBB, INMT, INPP5D, INPP5J, INSYN1, IQANK1, IQCN, IRAG2, IRAK2, IRAK3, IRF1, IRF4, IRF5, IRF7, IRF8, IRX3, IRX5, ISG15, ISG20, ITGA2, ITGA3, ITGA5, ITGAL, ITGAM, ITGAX, ITGB2, ITGB3, ITGB6, ITGB8, IYD, JAK3, JAKMIP2, JAML, JPH2, JUNB, KAZALD1, KBTBD3, KBTBD8, KCNA3, KCNA4, KCNA5, KCNAB2, KCNC2, KCNC3, KCND2, KCND3, KCNG1, KCNG3, KCNH4, KCNH5, KCNIP1, KCNJ10, KCNJ11, KCNJ15, KCNK13, KCNK2, KCNK3, KCNMB1, KCNMB2, KCNMB4, KCNN3, KCNN4, KCNQ2, KHDRBS3, KIAA0040, KIAA1210, KIAA1549L, KIF12, KIF20A, KIF21B, KIFC3, KLF2, KLHDC7B, KLHDC8A, KLHL31, KLHL6, KLK10, KLK13, KLK4, KMT2B, KREMEN2, KRT13, KRT16, KRT17, KRT31, KRT34, KRT6A, KRT78, KRT8, KRT85, KSR2, KYAT1, KYNU, L3MBTL4, LAIR1, LAMA3, LAMA4, LAMB3, LAMC1, LAMC2, LAMP3, LAP3, LAPTM5, LARGE2, LAT2, LBP, LCN12, LCN2, LCNL1, LCP1, LCP2, LEFTY2, LEP, LGALS2, LGALS9, LGALS9B, LGI2, LGR4, LGR5, LHFPL7, LIF, LILRA1, LILRA2, LILRA3, LILRA5, LILRA6, LILRB1, LILRB2, LILRB3, LILRB4, LILRB5, LIN7B, LINGO4, LIPA, LIPH, LITAF, LMNB1, LMNTD2, LMOD1, LMTK1, LNX1, LNX2, LOC102724197, LPAR2, LPAR3, LPXN, LRG1, LRP1B, LRP2, LRP4, LRRC1, LRRC17, LRRC25, LRRC26, LRRC32, LRRC52, LRRK2, LRRTM1, LSP1, LST1, LTA, LTB, LTBP1, LTBP2, LTF, LUM, LURAP1L, LXN, LY6E, LY86, LY9, LY96, LYL1, LYN, LYPD1, LYPD2, LYPD3, LYPD5, LYPLA1, LYRM9, LYSMD2, LYVE1, LYZ, MAB21L3, MAB21L4, MAFB, MAGEA11, MAL, MALL, MAP1A, MAP2, MAP2K6, MAP7, MAPK15, MAPK8IP1, MARCHF1, MARCO, MARK1, MCEMP1, MCM10, MCOLN3, MEF2A, MEFV, MEGF10, MEGF11, MEI1, MELTF, MFAP4, MFNG, MFSD6, MFSD6L, MICAL2, MILR1, MKRN2OS, MLC1, MLKL, MLPH, MMP1, MMP10, MMP11, MMP12, MMP17, MMP25, MMP26, MMP27, MMP3, MMP7, MMP8, MMP9, MMRN1, MNDA, MNMIP1, MOGAT1, MORC4, MOV10L1, MPEG1, MPP1, MPPED2, MPZL2, MRAP2, MRC1, MRPL3, MRPS2, MS4A1, MS4A14, MS4A4A, MS4A6A, MS4A7, MSC, MSN, MSR1, MSRB3, MSX1, MTARC1, MTARC2, MTHFD1L, MTHFS, MTLN, MTMR7, MUC15, MUC16, MUC21, MUC5B, MUC7, MX1, MX2, MXD1, MYBL2, MYBPC3, MYCBPAP, MYEOV, MYH11, MYH7B, MYL9, MYO1F, MYO1G, MYO3B, MYOM1, NAALADL2, NABP1, NALF2, NAMPT, NAV3, NBEA, NBL1, NCAM2, NCEH1, NCF1, NCF2, NCF4, NCKAP1L, NCOA7, NCOR2, NCR3LG1, NDRG2, NDUFC2, NEBL, NEDD9, NEFH, NEK10, NELL2, NEXMIF, NEXN, NFAM1, NFE2, NFE2L3, NFIA, NFIB, NFKB2, NFKBIE, NFKBIZ, NGFR, NHSL1, NIBAN1, NID2, NINJ1, NIPAL1, NKAIN1, NKAIN4, NKD2, NKPD1, NLK, NLRC4, NLRP12, NLRP3, NLRP5, NMNAT2, NNAT, NNMT, NOG, NOS1, NPAS3, NPFFR1, NPIPB15, NPL, NPR1, NPR3, NQO1, NR3C2, NR4A2, NR4A3, NRG1, NRG2, NRIP3, NRK, NRP2, NRROS, NRXN3, NT5DC3, NTM, NTN4, NTN5, NTRK1, NTRK3, NTSR1, NUDT16, NUP153, NUPR1, OAS1, OAS2, OAS3, OASL, OBSCN, OCA2, OCIAD2, OLIG1, OLR1, OPRK1, OPRPN, OR7A5, ORAI2, ORC1, ORM1, ORM2, OSCAR, OSM, OSMR, OVOL1, OXCT1, P2RX1, P2RX7, P2RY13, P2RY6, P2RY8, P3H2, P4HA3, PABPC1L, PABPC4L, PADI1, PADI2, PAEP, PAG1, PAGE4, PAK5, PAK6, PALM3, PAM, PAMR1, PAPSS2, PARVG, PATJ, PAX2, PAX9, PCBP3, PCCA, PCDH10, PCDH17, PCDH7, PCLAF, PCLO, PCP2, PCSK1, PCSK6, PDCD1LG2, PDE10A, PDE1B, PDE2A, PDE3B, PDE4B, PDE4C, PDE6A, PDE7B, PDE9A, PDK4, PDLIM2, PDPN, PDZK1IP1, PEBP4, PGBD5, PHACTR3, PHF21B, PHF8, PHLDB2, PHOSPHO1, PI15, PI16, PI3, PIEZO1, PIGR, PIK3AP1, PIK3C2G, PIK3CD, PIK3CG, PIK3R5, PILRA, PIM1, PIP5K1B, PIR, PITPNM3, PIWIL2, PJVK, PKD1L2, PKHD1L1, PKP1, PKP2, PLA2G4A, PLA2G4D, PLA2G4E, PLA2G4F, PLA2G6, PLAAT4, PLAT, PLAU, PLAUR, PLB1, PLBD1, PLCB1, PLCB2, PLCH1, PLCL1, PLCXD3, PLD1, PLD4, PLD5, PLD6, PLEK, PLEKHB1, PLEKHG4B, PLEKHO1, PLEKHO2, PLEKHS1, PLIN4, PLK3, PLK5, PLLP, PLPPR5, PLSCR1, PLXDC2, PLXNC1, PMAIP1, PNMT, POC1B, PODNL1, POU2AF1, POU2AF3, POU2F2, POU2F3, POU5F1, POU5F1B, PPARGC1A, PPBP, PPFIA2, PPIF, PPM1H, PPM1N, PPP1R14C, PPP1R18, PPP1R1A, PPP1R1B, PPP1R36, PPP4R2, PRAG1, PRAM1, PRDM1, PRELID3B, PREX1, PREX2, PRIMA1, PRKAG2, PRKCB, PRKX, PRL, PROK2, PROM1, PROM2, PROS1, PRR15, PRR15L, PRR5L, PRRT2, PRSS12, PRSS22, PRSS27, PRSS51, PSAP, PSCA, PSPH, PSTPIP1, PSTPIP2, PTAFR, PTGDS, PTGER4, PTGES, PTGIR, PTGS1, PTGS2, PTH2R, PTHLH, PTN, PTPN22, PTPN3, PTPN5, PTPN7, PTPRC, PTPRE, PTPRN, PTPRO, PTX3, PURG, PXMP4, PYCARD, PYY, PZP, QPRT, QRFPR, RAB11FIP4, RAB15, RAB26, RAB27B, RAB29, RAB31, RAB32, RAB38, RAB39A, RAB3B, RAC2, RAD54B, RAI14, RAMP2, RAMP3, RANBP17, RAPGEFL1, RARRES1, RASGRF1, RASGRP2, RASGRP4, RASL11A, RASSF10, RASSF5, RBBP8NL, RBFOX1, RBM24, RBP4, RCOR2, RDH10, RECQL5, RELB, RELT, REN, RENBP, RERGL, RETN, RGL4, RGS1, RGS10, RGS16, RGS18, RGS19, RGS2, RGS20, RGS4, RGS7, RGS7BP, RGS9BP, RHBDF2, RHCG, RHOH, RIMS2, RIN3, RIPOR3, RNASE1, RNASE2, RNASE6, RNASE7, RNASET2, RND1, RND2, RND3, RNF112, RNF125, RNF183, RNF19B, RNF208, RNF39, ROBO2, ROR1, ROS1, RPS6KL1, RRM2, RSAD2, RSPO1, RSPO3, RSRP1, RTN1, RTP4, RUBCNL, RUFY4, RUNX1, RUNX3, S100A12, S100A2, S100A3, S100A4, S100A7, S100A8, S100A9, S100B, S100P, S1PR4, SAA1, SAA2, SACK1A, SAMD13, SAMD9, SAMD9L, SAMSN1, SAPCD2, SASH3, SBK1, SBSN, SCARB1, SCD5, SCEL, SCGB2A2, SCIMP, SCNN1A, SCNN1G, SCX, SDC2, SDS, SEC14L1, SEC14L2, SEC14L4, SEC14L5, SEC14L6, SECISBP2L, SECTM1, SELE, SELL, SELP, SELPLG, SEMA3A, SEMA3G, SEMA6B, SEMA7A, SEPTIN4, SERHL2, SERPINA1, SERPINA3, SERPINA4, SERPINA5, SERPINB2, SERPINB3, SERPINB4, SERPINB7, SERPINB9, SERPINE1, SERPING1, SERTM2, SEZ6L, SFRP4, SFTA2, SFTPA2, SGCD, SH2B3, SH2D1B, SH2D2A, SH2D4A, SH3BGRL2, SH3RF2, SH3YL1, SHC4, SHCBP1, SHH, SHISA3, SHISA6, SHISA8, SHISAL1, SHMT1, SIAH3, SIGLEC1, SIGLEC10, SIGLEC12, SIGLEC14, SIGLEC15, SIGLEC16, SIGLEC5, SIGLEC7, SIGLEC9, SIRPA, SIRPB1, SIRPB2, SIX1, SLA, SLAIN1, SLAMF1, SLAMF6, SLAMF7, SLAMF8, SLAMF9, SLC11A1, SLC12A3, SLC14A1, SLC15A1, SLC15A2, SLC15A3, SLC15A4, SLC16A10, SLC16A6, SLC16A7, SLC17A8, SLC1A1, SLC1A3, SLC1A5, SLC22A4, SLC23A1, SLC24A4, SLC25A10, SLC25A18, SLC25A19, SLC25A27, SLC25A29, SLC25A38, SLC25A48, SLC26A1, SLC26A3, SLC26A4, SLC26A7, SLC28A3, SLC29A2, SLC2A3, SLC2A5, SLC2A6, SLC30A4-AS1, SLC35F3, SLC36A1, SLC37A2, SLC38A11, SLC39A14, SLC39A2, SLC3A1, SLC43A1, SLC43A3, SLC44A3, SLC44A4, SLC44A5, SLC46A3, SLC4A7, SLC5A1, SLC5A4, SLC5A9, SLC6A14, SLC6A16, SLC6A20, SLC7A1, SLC7A11, SLC7A4, SLC7A5, SLC7A7, SLC9A2, SLC9A4, SLC9A7, SLCO2B1, SLCO4A1, SLCO5A1, SLFN11, SLITRK5, SLITRK6, SLPI, SMAD9, SMIM22, SMIM24, SMIM5, SMPDL3A, SNAI3, SNCA, SNX10, SNX20, SNX29, SNX30, SOAT2, SOCS3, SOD2, SORBS1, SORBS2, SORD, SORL1, SOWAHD, SOX11, SOX15, SOX17, SOX5, SOX6, SOX7, SOX9, SP140, SPAG11A, SPAG11B, SPATA31C2, SPATC1, SPC25, SPI1, SPINK1, SPINK7, SPN, SPNS2, SPOCD1, SPOCK2, SPP1, SPRR1A, SPRR1B, SPRR2A, SPRR2D, SPRR2E, SPRR3, SPRY3, SPX, SQLE, SRGAP3, SRGN, SRMS, SRPK3, SRPX2, SRRM4, ST3GAL5, ST3GAL6, ST6GAL1, ST6GALNAC1, ST6GALNAC5, ST8SIA4, STAB1, STAC2, STAT1, STC1, STEAP3, STEAP4, STK10, STK39, STMN2, STOX1, STX11, STX18, STX19, STXBP6, SUCNR1, SULF1, SULT1B1, SULT1C2, SULT1E1, SUSD2, SUSD3, SUSD4, SUSD5, SV2B, SV2C, SYBU, SYCE1, SYCP2, SYN2, SYNE2, SYNE4, SYNJ2BP, SYNPO, SYT10, SYT13, SYT2, SYT9, SYTL1, TACC2, TACR1, TAGAP, TAP2, TAS2R1, TASL, TBC1D2, TBX15, TBXAS1, TCEA3, TCF19, TCF23, TCN1, TDRD12, TEAD4, TEC, TEKT4, TEKTIP1, TENT5A, TESC, TESMIN, TEX101, TF, TFCP2L1, TFEC, TFF3, TFPI2, TG, TGFA, TGFBI, TGM2, TGM3, TGM5, THBD, THBS1, THBS2, THEM4, THEMIS2, THRB, THSD7B, TICAM2, TIFAB, TIMP1, TIMP3, TINAGL1, TIPE2, TLCD4, TLE1, TLE2, TLE3, TLL2, TLR10, TLR2, TLR7, TLR8, TM4SF1, TM4SF4, TM6SF1, TM6SF2, TM7SF2, TM7SF3, TMC5, TMED3, TMED6, TMEM100, TMEM101, TMEM121B, TMEM132C, TMEM139, TMEM140, TMEM141, TMEM144, TMEM150B, TMEM154, TMEM156, TMEM163, TMEM176A, TMEM176B, TMEM178A, TMEM178B, TMEM184A, TMEM196, TMEM213, TMEM215, TMEM229B, TMEM236, TMEM252, TMEM273, TMEM37, TMEM38B, TMEM40, TMEM45A, TMEM51, TMEM52B, TMEM61, TMEM63C, TMEM71, TMEM92, TMPPE, TMPRSS11B, TMPRSS11D, TMPRSS11E, TMPRSS13, TMPRSS2, TNF, TNFAIP2, TNFAIP3, TNFAIP6, TNFAIP8, TNFRSF10C, TNFRSF11B, TNFRSF13C, TNFRSF1B, TNFRSF8, TNFRSF9, TNFSF10, TNFSF13B, TNFSF14, TNFSF15, TNFSF4, TNFSF8, TNFSF9, TNIK, TNIP3, TNNC1, TNNI2, TNNT3, TNS1, TNS4, TOX3, TP73, TPBGL, TPD52, TPD52L1, TPPP, TPPP3, TPRG1, TPSAB1, TPSB2, TRABD2B, TRAF3IP3, TRAK1, TREM1, TREM2, TREML2, TRIB3, TRIM14, TRIM2, TRNP1, TRPC4, TRPM2, TRPM4, TRPM6, TRPV2, TRPV6, TSC22D3, TSPAN13, TSPAN15, TSPAN2, TSPAN33, TSPAN8, TSPYL2, TSTD1, TTC21A, TTC21B, TTC39A, TTN, TTYH3, TUBA4A, TUBB6, TUNAR, TXNDC16, TYMP, TYROBP, UBASH3B, UCHL1, UCK2, UGT2B17, UGT2B7, UHRF1, UNC5B, UNC5CL, UNC80, UPB1, UPK1B, UPP1, USP53, VAT1L, VAV1, VAV3, VCAM1, VDR, VENTX, VEPH1, VGLL1, VGLL3, VIPR1, VLDLR, VMO1, VNN1, VNN2, VSIG10L, VSIG4, VSIR, VSTM2L, VSTM5, VTCN1, VTN, VWC2, VWDE, WAS, WDFY4, WFDC2, WHRN, WNK4, WNT16, WNT5B, WNT6, XCR1, XDH, XK, YPEL4, ZBP1, ZBTB20, ZBTB8A, ZBTB8B, ZC3H12D, ZCCHC12, ZDHHC11, ZDHHC11B, ZMYND15, ZNF267, ZNF365, ZNF385A, ZNF469, ZNF589, ZNF611, ZNF652, ZNF662, ZNF737, ZNF750, ZNF804A, ZNF814, ZNF831, ZPLD1, ZSCAN1
Column: Table_2.xls-Sheet1-Unnamed_3

Paper: PMC10863671 (part 2 of 2)
